Paper: PMC8358413
Gene lists read by software from the paper's tables and supplementary files (Rummagene). Names were converted to human gene symbols, whatever the organism studied; row order is not kept.

Column: mmc2.docx-0-GENE
Caption: Supplementary Table 2
Genes (7): RAD50, PALB2, CHEK2, PTEN, ATM, RAD51C, CDH1

Column: mmc1.docx-0-Gene
Caption: Supplementary Table 1
Genes (15): TP53, BARD1, MSH2, RAD51C, CDH1, MSH6, NBN, BRIP1, MUTYH, RAD50, ATM, APC, CHEK2, PALB2, PMS2
